Paper: PMC10140596
Gene lists read by software from the paper's tables and supplementary files (Rummagene). Names were converted to human gene symbols, whatever the organism studied; row order is not kept.

Column: mmc2.xlsx-threeCombinationAuroc-Unnamed_1
Caption: our set of three proteins ranked 50th (11th percentile) with an AUROC of 0.85 (**Table S1**)  Table S1. Table of all 455 possible 3-protein biomarker panels as described in the validation sub-chapter
Genes (13): LDHB, PEBP1, GAP43, ENO1, PGK1, TXN, SPP1, GAPDH, IGFBP2, ALDOA, PKM, MDH1, YWHAZ

Column: mmc2.xlsx-threeCombinationAuroc-Unnamed_3
Caption: our set of three proteins ranked 50th (11th percentile) with an AUROC of 0.85 (**Table S1**)  Table S1. Table of all 455 possible 3-protein biomarker panels as described in the validation sub-chapter
Genes (13): PEBP1, TXN, ENO1, MDH1, IGFBP2, ALDOA, BASP1, PKM, LDHB, SPP1, GAPDH, YWHAZ, GAP43

Column: mmc2.xlsx-threeCombinationAuroc-Unnamed_5
Caption: our set of three proteins ranked 50th (11th percentile) with an AUROC of 0.85 (**Table S1**)  Table S1. Table of all 455 possible 3-protein biomarker panels as described in the validation sub-chapter
Genes (13): GAPDH, PKM, SPP1, TXN, BASP1, PEBP1, YWHAZ, ENO1, GAP43, SMOC1, LDHB, IGFBP2, MDH1
